Paper: PMC11036802
Source: Rummagene, which extracts columns of genes from supplementary tables. Genes are given as human symbols even where the study used another organism, and not in the table's order.

Column: msphere.00140-24-s0004.xlsx-DNA_replication-Unnamed_2
Genes (18): DMC1 MCM2 MCM3 MCM5 MCM6 MCM7 MCM9 MND1 ORC1 ORC2 ORC4 REV3L RFC1 RFC2 RFC3 RFC4 RPA1 TOP3A

Column: msphere.00140-24-s0004.xlsx-DNA_repair-Unnamed_2
Genes (40): APEX1 ATRX BRIP1 DDX27 DHX57 DMC1 ERCC1 ERCC2 ERCC3 ERCC4 EXOSC10 FEN1 GTF2H3 GTF2H4 GTF2H5 MCM9 MSH6 MUS81 NTHL1 OGG1 PEX19 PMS1 PNKP POLQ RAD50 RAD51 REV3L RFC1 RFC2 RFC3 RFC4 RFC5 RPA1 RPA3 SHPRH SUPV3L1 TOP3A UNG WRN XAB2
